Paper: PMC4288710
Source: Rummagene, which extracts columns of genes from supplementary tables. Genes are given as human symbols even where the study used another organism, and not in the table's order.

Column: pcbi.1004005.s011.xlsx-Sheet1-SSc-associated_Risk_Alleles
Caption: have been replicated in at least one follow up study (see Materials and Methods; **S6 Data file**)  Complete list of polymorphic genes used in this study.(XLSX)  Click here for additional data file
Genes (22): ATG5 BLK CD226 CSK GRB10 HGF HLA-DQB1 HLA-DRA IRAK1 IRF5 IRF7 IRF8 ITGAM NOTCH4 PLAUR PTPN22 PXK SOX5 STAT4 TLR2 TNFAIP3 TNIP1
